Gene lists read by software from the paper's tables and supplementary files (Rummagene). Names were converted to human gene symbols, whatever the organism studied; row order is not kept.

Genes (25): POSTN, PARK7, DSP, HSPB1, CCT8, HSP90AA1, COL6A2, SPINK5, MMP1, LDHA, LAMC1, CFL1, RNH1, MDH2, A2ML1, YBX3, RACK1, LUM, ANXA2, HSPA5, HSPD1, EMILIN1, ACTN4, FMOD, LGALS3
Column: proteomes-02-00382.nxml--Gene_ID
Caption: prior to traditional iTRAQ sample preparation enabled the detection of changes in protein localization (**Table 3**)  Proteins altered in two or more subcellular fractions. Shown are the statistically significant fold changes in the 0.1 Gy-treated samples compared to controls for proteins present in more than one subcellular fraction. Proteins exhibiting potential translocation are in bold. All values are log2 scaleGNB2L1MDH2LAMC1SPINK5HSPB1ACTN4ANXA2HSPD1CFL1PARK7HSP90AA1LDHAPOSTNLUMCCT8EMILIN1COL6A2FMODHSPA5MMP1RNH1LGALS3A2ML1DSPCSDA

Paper: PMC5302749
